Paper: PMC8220154
Gene lists read by software from the paper's tables and supplementary files (Rummagene). Names were converted to human gene symbols, whatever the organism studied; row order is not kept.

Column: fgene-12-648800.nxml--Gene
Caption: including CEBPA, CYP27A1, LST1, MREG, and TARP were retained in the multivariable Cox model (**Table 1**)  The statistics for the gene signatures in the multivariable Cox modelCEBPACYP27A1LST1MREGTARP
Genes (5): CEBPA, CYP27A1, LST1, MREG, TARP
